Paper: PMC6050255
Gene lists read by software from the paper's tables and supplementary files (Rummagene). Names were converted to human gene symbols, whatever the organism studied; row order is not kept.

Column: 41598_2018_29107_MOESM3_ESM.xlsx-DE-Dataset_2_Differential_Expression
Caption: that were differentially expressed at the whole-gene and/or isoform level (P-value < 0.05; Fig. **2**)  Dataset 2
Genes (1215): ABCC3 ABCE1 ABI1 ABTB2 ACACA ACAP1 ACAT1 ACBD5 ACOT2 ACP3 ACSBG1 ACSL4 ACTL6A ACTR10 ACVR1B ACVR2A ADAM17 ADAM19 ADAMDEC1 ADARB1 ADD3 ADGRE1 ADGRE2 ADGRF1 ADGRG3 ADIPOR2 ADK ADM ADNP ADPRS AEBP1 AEN AFG2B AGER AGFG1 AGFG2 AGO2 AGPAT4 AHNAK2 AKAP5 AKNA AKR1A1 AKT1 AKT3 ALDH3A1 ALKBH7 AMOTL2 ANGEL2 ANKH ANKHD1 ANKRD13C ANKRD13D ANKRD36C ANXA2 ANXA6 AP1B1 AP1G1 AP3D1 APBB1IP APH1B APOBEC3B APOC1 APOL2 AQP3 ARAP3 ARG2 ARHGAP10 ARHGDIA ARHGEF26 ARID1B ARID5A ARL1 ARL4A ASAP1 ASB1 ASF1A ASNS ASTE1 ATF3 ATF5 ATG2A ATIC ATM ATOSA ATOSB ATP10B ATP13A3 ATP2A2 ATP5F1A ATP5MF ATP5PB ATP6V1E1 ATP8A1 AUTS2 AXIN1 B2M B4GALT2 BAG1 BAG6 BANF1 BANP BAZ1B BCAT1 BCORL1 BCS1L BDH2 BECN1 BEST1 BEX4 BHLHE40 BHLHE41 BIN2 BMAL1 BNIP2 BTD BTG2 C11orf21 C11orf68 C14orf93 C1QTNF1 C1orf116 C1orf21 C2 C3AR1 C4BPB CAAP1 CABIN1 CADM1 CAMKK1 CAMP CAP1 CAPN1 CAPN2 CARHSP1 CARS2 CCDC149 CCDC17 CCDC50 CCDC85C CCHCR1 CCL20 CCL3L1 CCL3L3 CCL4L1 CCM2 CCN1 CCN2 CCNG2 CCNK CCNL1 CCR5 CCRL2 CCSAP CCT7 CD109 CD2BP2 CD40 CD55 CD68 CD74 CD80 CD9 CD99 CDC23 CDC42BPG CDC42EP3 CDK11A CDK3 CDKN2AIP CEACAM1 CEACAM8 CEMIP CEP112 CEP63 CES1 CFD CFLAR CGN CGNL1 CHD1L CHKB CHRNB1 CHTOP CIAO1 CIART CIB2 CIITA CIPC CIT CITED2 CIZ1 CLDN7 CLEC12B CLIP4 CLN3 CLTB CMKLR1 CMPK2 CMTM4 CMTR2 CNBP CNDP2 CNOT9 CNP COBL COPG2 COPS2 COPS6 COPS8 COQ4 COX11 COX14 COX18 COX6C CPA3 CPM CPNE3 CPNE5 CRACDL CREB1 CREB5 CRIP2 CRNKL1 CROT CRY1 CRYBG2 CRYL1 CRYM CSF3R CSGALNACT1 CSK CSRP1 CTBP1 CTDSPL2 CTNNA1 CTNNBIP1 CTNNBL1 CTNND1 CTSL CTSO CXCL13 CXCL3 CXCL5 CXXC5 CYLD CYP27B1 CYP2E1 CYP3A5 CYREN CYTH4 DAGLB DAPK2 DCAF7 DCLRE1C DCTD DCTN5 DDI2 DDX24 DEFB103A DEFB103B DEFB4A DENND2B DEPTOR DFFB DHRS13 DHRS9 DHX35 DHX36 DIABLO DIO2 DNAJB1 DNAJC4 DNMBP DNTTIP2 DPEP2 DPEP3 DPP4 DRG1 DTD1 DTX2 DUOX2 DUSP1 DUSP10 DUSP18 DYNLT4 DZIP3 EBF4 EBP ECHDC2 EDC3 EDRF1 EEF1A2 EEF1AKMT3 EEPD1 EFEMP2 EFHC2 EFS EHHADH EIF2B2 EIF2B5 EIF4A3 EIF4E2 EIF4ENIF1 EIPR1 ELF3 ELMOD3 ELOVL7 EMC3 ENGASE ENOPH1 EPB41L1 EPB41L3 EPHA2 EPHA4 EPHB1 EPN3 EPS15L1 EPS8 ERGIC2 ERI1 ERMARD ERRFI1 ESAM ESCO1 ESS2 ETV7 EVI2A EXOC6 EXT2 EZH1 F12 FAABTP FAM120B FAM156A FAM20A FAM219B FAM25G FAM3B FAM53C FAM78A FAR2 FARP1 FBXO21 FBXO25 FBXO32 FBXW10B FCAR FCGR2A FCGR2B FCHSD1 FERMT1 FHDC1 FHL3 FHOD1 FILIP1L FIRRM FKBP15 FLVCR1 FMO2 FN1 FNBP4 FNDC3B FOS FOXC1 FOXE1 FOXN2 FOXQ1 FRAT2 FRMD6 FSAF1 FSTL1 FTH1 FTSJ1 FYN GADD45B GALNT12 GAPT GAS7 GATM GBP2 GCA GEMIN4 GEMIN7 GGT1 GLOD4 GLRX5 GLUD1 GLYATL2 GMPPB GNAI1 GNAI2 GNAL GNAS GNL3 GNPDA1 GOLGA8A GOLM2 GORASP1 GOSR2 GOT1 GPALPP1 GPBP1L1 GPNMB GPR107 GPR137B GPR155 GPRC5A GRB2 GRB7 GRHL1 GRHL2 GRPEL1 GRSF1 GRWD1 GSTZ1 GTF3A GTPBP3 GTPBP4 GZMB H1-0 H2AC8 H2AZ1 H2AZ2 H4C16 HBEGF HCAR2 HCAR3 HDAC3 HDAC4 HDAC8 HECTD2 HECTD3 HECW2 HIBADH HLA-DMB HLA-DPA1 HLA-DPB1 HLA-DRA HLCS HMGXB3 HNRNPA2B1 HNRNPH3 HNRNPK HNRNPL HNRNPLL HP1BP3 HPCAL1 HPGD HRH1 HS3ST1 HS3ST3B1 HSBP1L1 HSF1 HSP90AB1 HSPA14 HSPA1L HSPA8 HSPA9 HSPB1 HSPB8 HSPE1 HSPH1 ICAM2 IDH3A IER2 IFFO2 IFI27 IFRD2 IFT56 IFT57 IGFBP3 IKBIP IL11RA IL18 IL1B IL1RN IL22RA1 IL32 IL36A IL36RN IL38 IL4R ILF3 IMPA2 INAVA INHBA INKA2 INPP5D INSL3 INTS6 INTS6L IPPK ISL2 ISOC1 ITGA4 ITGAL ITM2C ITPKB ITPRIPL2 JCHAIN JMJD1C JMJD7-PLA2G4B JMJD8 KALRN KATNBL1 KAZN KBTBD2 KBTBD7 KCNAB3 KCNJ2 KCNK13 KCNN4 KCTD10 KDELR1 KDF1 KHDC4 KIAA0319 KIF1C KIF3A KIF9 KIFC3 KLF2 KLF4 KLHDC7B KLK11 KLK6 KMO KRT13 KRT18 KRT19 KRT24 KRT78 KRT80 KRTCAP2 KY L3MBTL1 LAMA4 LANCL2 LARS2 LCN2 LDLRAD4 LGALS3 LHFPL2 LLGL2 LMBR1 LMO7 LRATD1 LRR1 LRRC20 LRRC41 LRRC8B LRRN2 LSP1 LSR LTB LY6G5C LY6K LYRM9 LYSMD2 MAB21L4 MAFB MAGOHB MAN2A2 MAP1LC3B2 MAP2K1 MAP3K13 MAP3K8 MAP4 MAP4K3 MAP4K5 MARF1 MARK2 MAST2 MBD1 MCOLN2 MDK MEAK7 MECR MED10 MED20 MED6 MED9 MEF2B MEGF9 MEIS1 METTL25B METTL9 MGAT1 MGAT3 MGAT4A MGRN1 MINDY3 MLPH MMP14 MMP19 MMS22L MNDA MNMIP1 MOGS MORF4L1 MORF4L2 MPC2 MPIG6B MPPE1 MPRIP MREG MRFAP1L1 MRPL10 MRPL13 MRPL37 MRPL39 MRPL44 MRPL45 MRPL47 MRPS18A MRPS18B MRTO4 MSANTD3 MSR1 MTFP1 MTHFD2 MTURN MTUS1 MTX1 MUC1 MUC4 MYADM MYEOV MYL6 MYO15B MYO18A MYO1B MYO1F MYO6 MYO7B MYO9A MYOF N4BP2L2 NACC2 NAXE NCALD NCBP2 NCCRP1 NCF1 NCLN NDE1 NDRG2 NDUFA10 NDUFA6 NDUFA8 NDUFAF8 NDUFB2 NDUFS3 NDUFS4 NDUFS5 NEDD4L NEDD8 NEK8 NEURL1B NFIL3 NFKBIA NFKBIZ NGDN NIF3L1 NKAPD1 NME1 NOB1 NOC3L NOL10 NOL12 NOTCH2 NPC2 NPM1 NQO2 NR3C2 NREP NRIP3 NSUN6 NT5C2 NTAQ1 NUAK2 NUDT14 NUP155 OAZ2 ODC1 OGFOD1 OLA1 OLFML2B OPA1 OPRL1 OPTN ORM1 OSBPL3 OSBPL9 OXNAD1 P2RY10 P2RY8 PABPC1 PADI3 PAIP1 PALM2AKAP2 PAPSS1 PAPSS2 PARD3 PARL PARP2 PARVB PATZ1 PAXIP1 PBX1 PCCB PCID2 PDAP1 PDCD6 PDE4D PDLIM3 PDLIM5 PEPD PER3 PEX6 PFDN1 PFKFB4 PFKP PGCKA1 PGD PGP PHETA2 PHKA2 PHPT1 PIGB PIGX PIK3C3 PIK3CG PIP4K2A PIP4P1 PITX2 PKN1 PKP2 PLBD2 PLCG2 PLEKHA6 PLEKHG2 PLEKHJ1 PLEKHM1 PLEKHM3 PLIN2 PML PMP22 PNMA1 PNP POLD3 POLDIP2 POLR1F POLR2J3 POLR2M POLR3D POLR3K PPARGC1A PPL PPM1F PPP1R15A PPP1R1B PPP1R21 PPP1R3C PPP3CC PPP3R1 PRB1 PRCP PRDM8 PRDX1 PRDX4 PRELID1 PRG4 PRKAB1 PRKAR1A PRKCH PRKCSH PRMT2 PROSER2 PRP4K PRRC1 PRRT3 PRSS27 PRXL2B PRXL2C PSMA2 PSMA5 PSMB3 PSMB5 PSMC4 PSMD13 PSMG1 PSMG3 PTBP1 PTGES PTGR1 PTGR3 PTGS2 PTK2 PTK2B PTP4A3 PTPN22 PTPN3 PTPN6 PTPRO PTX3 PYGL PYGM PYM1 QKI R3HCC1L RAB11FIP5 RAB31 RACK1 RAD1 RAD18 RAE1 RALGDS RASAL2 RASEF RASGEF1A RASGEF1B RBFA RBM23 RBM38 RBM5 RCN1 RDH13 RDX RELL2 RELT RFNG RFTN1 RFX5 RGPD8 RGS10 RGS18 RGS2 RGS3 RHBDD1 RHBDF1 RHD RHOQ RIC8A RIOK3 RIPOR2 RMC1 RMDN3 RMND5A RNASE1 RNASE4 RNASE7 RND1 RNF152 RNF166 RNF217 RNF222 RNF5 RNGTT RNH1 RNMT ROPN1L RORC RPAP3 RPGRIP1 RPH3A RPL10 RPL23 RPLP0 RPP38 RPS24 RPS25 RPS6KA1 RPSA RPTN RRAGB RRM1 RRP12 RSBN1L RSPRY1 RSRC2 RTCB RTKN2 RUBCNL RUFY3 RUNX1 RUSC1 RXRB S100A10 S100A7 SACK1A SACK1D SAE1 SAG SAT2 SAV1 SAXO4 SBNO2 SCNN1A SCRN1 SDC1 SDC4 SDCBP2 SDCCAG8 SDHC SEC11C SEC14L1 SEC14L2 SEC31A SELENOW SEMA4A SEMA4D SEMA7A SERPINA3 SERPINB11 SERPINB13 SERPINB3 SERPINB6 SERPINB8 SERPINF1 SESN3 SESTD1 SF3A3 SGSH SH3GL3 SH3TC2 SHARPIN SHKBP1 SHOC1 SHPK SHROOM3 SHTN1 SIGLEC1 SIK1 SIK3 SIPA1L2 SIRPD SKIC8 SLAMF1 SLAMF7 SLAMF8 SLC10A7 SLC25A11 SLC25A13 SLC25A25 SLC25A43 SLC27A3 SLC2A3 SLC2A4 SLC30A4-AS1 SLC35A2 SLC38A7 SLC3A1 SLC52A3 SLC6A12 SLC6A14 SLC6A6 SLC6A8 SLC7A8 SLC9A6 SLCO2B1 SLCO4C1 SMAD3 SMAP2 SMIM29 SMIM5 SMPD1 SMPD3 SMR3B SNCA SNRNP25 SNU13 SNX11 SNX32 SNX5 SOD2 SOFU1 SORBS2 SORBS3 SORT1 SP100 SP6 SPACDR SPATS2 SPATS2L SPCS3 SPECC1 SPECC1L SPIN1 SPINT2 SPIRE1 SPON2 SPP1 SPRR2A SPRR2D SPRY3 SPSB1 SPSB2 SPTBN2 SRP68 SRSF11 SSBP3 ST3GAL4 ST6GALNAC1 ST6GALNAC2 STAP2 STAT2 STAT6 STAU2 STK24 STX18 STX8 STYX STYXL1 SUN1 SUPT6H SUSD2 SUSD3 SYTL4 TAF1D TAGLN2 TARBP1 TBC1D14 TBC1D22A TBC1D9 TBCB TBCEL TBX3 TCEAL9 TCF4 TCOF1 TEF TENM1 TENT5C TESMIN TFAP2C TGIF1 TGM2 TGM3 TGOLN2 THAP2 THBS3 TIGD3 TIMCC TIMM44 TIMM8B TJAP1 TJP1 TKT TLCD3A TLE5 TLR1 TLR10 TLR5 TMBIM1 TMC5 TMED8 TMEM154 TMEM163 TMEM185A TMEM203 TMEM254 TMEM40 TMEM41A TMEM80 TMEM9B TMLHE TMPRSS2 TMUB2 TNFRSF10B TNFRSF13B TNFRSF8 TNFSF13 TNFSF9 TNK1 TNRC6B TNS1 TOE1 TOMM6 TOR3A TP53BP2 TP53INP1 TP53INP2 TPD52 TPM3 TPM4 TPRG1 TPSB2 TPST2 TRABD TRADD TRAF4 TRAPPC3L TREML4 TRIM16 TRIM28 TRIM29 TRIM66 TRIP10 TSC22D3 TSC22D4 TSEN2 TSEN34 TSPAN2 TTC21B TTC22 TTC9 TTF1 TTI1 TUBA1A TUBA1C TUBA4A TUBB6 TUBGCP5 TUFM TUFT1 TYK2 TZMP1 UBA2 UBA3 UBA52 UBB UBC UBE2D2 UBE2E2 UBE2F UBE2K UBE2L3 UBE2M UBR2 UBXN1 UBXN6 UNC5CL UQCRFS1 URGCP UROD USP19 USP30 USP43 USP6NL UTP14A UTP25 VAC14 VCP VEGFB VGLL1 VPS11 VPS37A VPS41 VSTM1 WBP2 WDFY2 WDR48 WHR1 WNT5A WWC1 XCR1 XPA YARS1 ZACN ZBP1 ZBTB10 ZBTB11 ZBTB38 ZBTB5 ZBTB7C ZC3HC1 ZCCHC10 ZDHHC13 ZDHHC6 ZFAND3 ZFP36 ZG16B ZMIZ1 ZMIZ2 ZMYM5 ZMYM6 ZNF100 ZNF138 ZNF212 ZNF23 ZNF26 ZNF316 ZNF317 ZNF32 ZNF385A ZNF425 ZNF429 ZNF436 ZNF441 ZNF487 ZNF503 ZNF511 ZNF554 ZNF555 ZNF562 ZNF586 ZNF587 ZNF587B ZNF608 ZNF644 ZNF692 ZNF714 ZNF746 ZNF750 ZNF784 ZNF827 ZNF83 ZNF84 ZNG1A ZNG1B ZSWIM3 ZSWIM4 ZW10 ZZZ3
